Gene lists read by software from the paper's tables and supplementary files (Rummagene). Names were converted to human gene symbols, whatever the organism studied; row order is not kept.

Genes (10): PTGS2, MAPK1, HSP90AA1, ESR1, CASP3, EGFR, TNF, PPARG, MAPK3, SRC
Column: pharmaceuticals-17-00617.nxml-Table_1-Genes

Genes (6): CLIC1, GPANK1, BAG6, C6orf47, PRB3, MSH5
Column: pharmaceuticals-17-00617.nxml-Table_5-Breast_Project

Paper: PMC11124279
